Source: Rummagene, which extracts columns of genes from supplementary tables. Genes are given as human symbols even where the study used another organism, and not in the table's order.

Genes (7): HLA-DQA2, HLA-DQB1, IL6, ITLN1, PTPN2, RGS1, TCERG1L
Column: fgene-07-00185.nxml--Gene
Caption: at p < 0.05 (Supplemental Table 5). Of the ten most significant results (Table **4**)  The 10 most significant association results for the ordinal regression joint model adjusted by age and sexITLN1HLA-DQB1Chr 8 (intergenic)C5 or f30RGS1MIR1208 - MIR3686IL6TCERG1LHLA-DQA2PTPN2

Paper: PMC5071319
